Source: Rummagene, which extracts columns of genes from supplementary tables. Genes are given as human symbols even where the study used another organism, and not in the table's order.

Genes (5): C6, C2, C4A, C5, C3
Column: v1.xml-TABLE_2-Meta-classifier; v1.xml-TABLE_3-Meta-classifier; v1.xml-TABLE_4-Meta-Classifier; v1.xml-TABLE_5-Meta-Classifier

Paper: PMC5017794
